Source: Rummagene, which extracts columns of genes from supplementary tables. Genes are given as human symbols even where the study used another organism, and not in the table's order.

Genes (28): CCL2, TNFAIP3, THBD, JUN, LIF, CDKN1A, CXCL3, GADD45A, DUSP5, FOS, PLAU, TNFRSF12A, INHBA, GADD45B, DUSP1, CXCL2, PLAUR, MYC, THBS1, CXCL8, IL5, CXCL1, HBEGF, DUSP2, CCL8, TNFRSF10D, SERPINE1, NR4A1
Column: etm-14-01-0097.nxml--Symbol
Caption: module in both of the groups, as presented in Table V (sevoflurane group) and **Table VI**  Frequency of genes that are in the pathway-related modulus of the propofol groupIL8CXCL1IL5CXCL2CCL2CCL8GADD45AGADD45BMYCDUSP2JUNSERPINE1THBS1CDKN1ATNFAIP3LIFTNFRSF10DINHBATNFRSF12ACXCL3DUSP5DUSP1NR4A1FOSHBEGFTHBDPLAUPLAUR

Paper: PMC5488504
